Paper: PMC9453201
Gene lists read by software from the paper's tables and supplementary files (Rummagene). Names were converted to human gene symbols, whatever the organism studied; row order is not kept.

Column: Table_5.xlsx-A-Table_S5_Transcription_factor_enrichment_analysis_Rows_highlighted_in_green_are_sets_that_are_significantly_enriched_adjusted_p_value_0_05
Caption: gene expression changes in infected hepatocytes (adjusted p value < 0.05, Figure 7 ; **Table S5**)  Transcription factor enrichment analysis. Rows highlighted in green are sets that are significantly enriched, adjusted p value < 0.05  Click here for additional data file
Genes (48): ATF2 BCLAF1 BHLHE40 BRCA1 CEBPB CEBPD CHD1 CREB1 E2F6 ETS1 FLI1 FOSL2 FOXA1 GABPA GATA1 GATA2 HDAC2 HNF4A IRF8 KAT2A KLF4 MAX MYC NANOG NELFE NFE2L2 NFYA NFYB PBX3 PML POU5F1 PPARG RCOR1 RELA RFX5 RUNX1 SALL4 SPI1 SRF TAF1 TAF7 TCF3 TP63 UBTF USF1 ZBTB7A ZMIZ1 ZNF384
